Source: Rummagene, which extracts columns of genes from supplementary tables. Genes are given as human symbols even where the study used another organism, and not in the table's order.

Genes (72): AHCTF1 ALYREF CETN2 CHTOP DDX19B DDX39A DDX39B ENY2 ERH FYTTD1 GLE1 KPNA1 KPNA2 KPNA3 KPNA4 KPNA5 KPNA6 KPNB1 LUZP4 MCM3AP NCBP1 NCBP3 NDC1 NUP107 NUP133 NUP153 NUP155 NUP160 NUP188 NUP205 NUP210 NUP214 NUP35 NUP37 NUP42 NUP43 NUP50 NUP54 NUP58 NUP62 NUP85 NUP88 NUP93 NUTF2 NXF1 NXT1 PCID2 POLDIP3 POM121 RAE1 RAN RANBP1 RANBP2 RANGAP1 RCC1 SARNP SEC13 SEH1L SRRT THOC1 THOC2 THOC3 THOC5 THOC6 THOC7 TNPO1 TNPO2 TPR XPO1 XPO5 ZC3H11A ZC3H18
Column: 12276_2020_490_MOESM1_ESM.docx-0-HGNC
Caption: (RS, TCS, OIS, SCS, and progeria) and four types of array platforms (Supplementary Table **S2**)  Supplementary Materials

Genes (10): ALYREF CHTOP DDX39A ENY2 PCID2 RPS11 SRRT THOC1 THOC2 THOC3
Column: 12276_2020_490_MOESM1_ESM.docx-3-Gene
Caption: (RS, TCS, OIS, SCS, and progeria) and four types of array platforms (Supplementary Table **S2**)  Supplementary Materials

Paper: PMC8080647
